Paper: PMC10806268 (part 28 of 167)
Source: Rummagene, which extracts columns of genes from supplementary tables. Genes are given as human symbols even where the study used another organism, and not in the table's order.

Column: mmc5.xlsx-h_all_v2022_1_Hs_symbols-Unnamed_92
Genes (1953): A2M, A4GNT, AAMDC, ABCA5, ABCB4, ABCB8, ABCD3, ABL1, ABLIM3, ACADL, ACAT1, ACE, ACER2, ACKR1, ACO2, ACOT1, ACOT12, ACOT4, ACOX1, ACP3, ACSL4, ACSM2A, ACTB, ACTG1, ACTR3, ACVR1, ACVR1C, ACVR2B, ADA2, ADAM15, ADAM17, ADAMTS20, ADAMTS5, ADAT2, ADCY3, ADCY6, ADCY9, ADCYAP1R1, ADGRB1, ADGRE2, ADGRF1, ADGRF5, ADH1C, ADH5, ADIPOQ, ADIPOR1, ADISSP, ADORA1, ADORA2A, ADPRS, ADRB2, ADRM1, AFG2A, AGAP2, AGER, AGPAT5, AGRP, AHR, AIF1, AIFM1, AIP, AJM1, AJUBA, AK4, AKAP11, AKAP6, AKR1B1, AKR1C4, AKT1, ALAS2, ALDH1A1, ALDH4A1, ALKBH8, ALOX5, ALPI, AMBRA1, AMOT, ANAPC11, ANAPC2, ANAPC4, ANG, ANKRD16, ANO4, ANO6, ANO9, ANTXR2, AOX1, AP2A1, AP2B1, AP4M1, APBB1, APLNR, APOBEC3A, APOE, APP, APPL1, APPL2, AQP4, AREG, ARF6, ARG1, ARHGAP28, ARHGAP35, ARHGAP45, ARHGDIA, ARHGDIB, ARHGDIG, ARHGEF16, ARHGEF2, ARHGEF7, ARID4B, ARL8B, ARMC5, ART3, ASCL1, ASTL, ASXL1, ASXL2, ATAD1, ATF2, ATF4, ATG3, ATG5, ATP11B, ATP13A2, ATP1A1, ATP1A2, ATP1A4, ATP1B2, ATP2A1, ATP2B1, ATP2B2, ATP5F1E, ATP5PB, ATP6AP1, ATP6V0C, ATP6V0D1, ATP6V0E2, ATP6V1F, ATP6V1G2, ATP6V1G3, ATP7B, ATP8A2, ATRX, ATXN3, AUH, AURKB, AVP, AVPR2, AWAT2, B2M, B3GAT3, B3GNT7, B4GALNT1, B4GALT5, BABAM1, BACC1, BACE2, BAD, BAG6, BAIAP2, BAMBI, BARD1, BATF, BATF2, BBC3, BBS12, BCAR1, BCAT2, BCKDHB, BCL2, BCL6B, BCL7B, BDKRB1, BEX4, BGN, BHLHA15, BHLHE40, BICD2, BIN1, BIRC2, BIRC3, BIRC5, BLK, BLZF1, BMP10, BMP4, BMP6, BMP7, BMPR2, BOD1, BPGM, BRCA1, BRCA2, BRD2, BRMS1L, BTBD8, BTC, BTN3A1, C12orf57, C1QA, C3AR1, C4B, CACNA1C, CACNG8, CAD, CADM1, CALB1, CALM3, CALR, CALY, CAMSAP1, CAND1, CANT1, CAPN13, CAPN2, CAPZA1, CAPZB, CARD11, CARD8, CASC3, CASP1, CASP3, CASP8, CASP9, CASQ1, CASQ2, CAT, CATSPERE, CATSPERT, CAV1, CAV2, CAV3, CBLB, CBLC, CBS, CC2D2A, CCBE1, CCDC39, CCDC6, CCDC78, CCDC80, CCDC88B, CCL1, CCL16, CCL17, CCL18, CCL19, CCL21, CCL22, CCL25, CCL28, CCL3L3, CCL5, CCN3, CCNT1, CCR1, CCR8, CCT5, CCT8L2, CD160, CD177, CD19, CD209, CD226, CD248, CD320, CD44, CD63, CD9, CDC20, CDC26, CDC34, CDC42, CDC42EP5, CDC42SE1, CDC5L, CDC6, CDC73, CDH22, CDK12, CDK13, CDK4, CDK5RAP2, CDK5RAP3, CDKN1C, CDKN2A, CEACAM1, CEBPA, CENPF, CEP290, CEP55, CFAP44, CFAP58, CFD, CFH, CFLAR, CGAS, CHD8, CHEK2, CHKA, CHMP3, CHMP4C, CHN1, CHP1, CHP2, CHRM2, CHRNA1, CHRNA9, CHRNB2, CHST14, CHST2, CHUK, CKAP2, CKAP5, CLCA2, CLCN5, CLDN1, CLDN11, CLDN15, CLIC4, CLIP1, CLIP3, CLK2, CLN3, CLSPN, CLSTN1, CNDP1, CNGA4, CNN3, CNOT2, CNOT6, CNOT7, CNR1, CNR2, CNTFR, CNTN1, CNTN2, CNTN6, CNTNAP2, COBL, COG2, COL1A1, COL22A1, COL3A1, COL5A1, COL6A2, COL6A3, COLEC11, COLEC12, COMP, COPB1, COPG1, COPS5, COX11, COX17, COX19, COX6A2, COX7A2, CPLX2, CPS1, CPT1A, CPTP, CRABP2, CRB2, CRBN, CREB1, CREBL2, CRELD1, CREM, CRH, CRHR2, CRIPTO, CRK, CRLF3, CSF1, CSF1R, CSF3, CSGALNACT2, CSK, CSMD1, CTC1, CTDP1, CTHRC1, CTNNA1, CTNNA3, CTNNB1, CTNND1, CTPS1, CTR9, CTSC, CTSG, CUEDC2, CUX1, CUX2, CXCL1, CXCL10, CXCL11, CXCL13, CXCL8, CXCR4, CYBA, CYC1, CYFIP1, CYFIP2, CYP1A1, CYP26B1, CYP2A7, CYP2C9, CYP4A11, CYP4F2, CYP7A1, DAB2, DAB2IP, DACT1, DAP, DAPK1, DAXX, DAZ2, DBH, DCDC1, DCLK2, DCN, DCP1A, DCTN1, DDA1, DDIT3, DDIT4, DDRGK1, DDT, DDX20, DDX3X, DDX6, DECR2, DEFB113, DEFB115, DEFB118, DESI1, DFFA, DGKH, DGKQ, DHFR, DHH, DHRS3, DHRS4L2, DHX58, DHX9, DIABLO, DIO3, DISP3, DLGAP5, DMD, DMRT2, DNAAF19, DNAH12, DNAJA4, DNAJC24, DNAJC5, DNAJC6, DNAJC8, DNASE1, DNASE1L2, DNMT1, DNMT3A, DOC2A, DOCK11, DOCK2, DOCK3, DOCK4, DPEP3, DPT, DPYSL2, DRAXIN, DRC4, DRD3, DRD4, DRG1, DRP2, DSP, DUSP6, DYNC1H1, DYNC2LI1, E2F3, E2F7, E4F1, ECHDC1, EDA2R, EDN1, EDN2, EDN3, EDNRA, EDNRB, EED, EFEMP1, EFHB, EFNA4, EFNA5, EFR3B, EGF, EGFR, EGLN2, EHD4, EHMT2, EID2, EIF2AK2, EIF2AK3, EIF2AK4, EIF2B3, EIF3CL, EIF3D, EIF4E, EIF5A, ELN, ELOVL2, EMILIN1, EML3, EMP2, ENDOG, ENG, ENO1, ENO3, ENTPD5, EP300, EPGN, EPHA1, EPHA5, EPHB2, EPO, EPOR, EPRS1, EPS8, ERBB2, ERBB4, ERCC3, ERCC4, EREG, ERN2, ERRFI1, ESCO1, ESPN, ETS2, ETV2, EWSR1, EXOC1, EXOC3, EXOSC5, EXOSC6, EXOSC8, EXT2, EZH2, F5, FABP3, FADS1, FAM107A, FAM13A, FANCD2, FAP, FAS, FASLG, FAT1, FAT3, FAU, FBL, FBP1, FBXL17, FBXO31, FBXO45, FBXW7, FBXW8, FCER1G, FCGR2B, FCGR3A, FER, FFAR1, FFAR2, FGA, FGB, FGF1, FGF10, FGF13, FGF21, FGF3, FGF8, FGF9, FGFR2, FGG, FGL1, FGL2, FGR, FHL2, FIMP1, FITM1, FKBP1A, FKBP7, FLCN, FLNA, FLNB, FLOT2, FLT1, FMR1, FNIP1, FOLR1, FOLR3, FOSL1, FOSL2, FOXA1, FOXO3, FOXP3, FPR1, FRAS1, FRMD4A, FRMD8, FRS2, FSTL4, FTCD, FUT1, FUT5, FYCO1, FYN, FZD1, G3BP2, G6PD, GABARAP, GABPA, GABRA1, GABRA5, GABRA6, GABRB2, GABRD, GABRR1, GADD45G, GAL, GALNT1, GALNT9, GAP43, GASK1A, GATA3, GATA6, GATAD2B, GBA1, GBE1, GBGT1, GBP1, GC, GCG, GCNT1, GDPD3, GDPGP1, GFRAL, GGA1, GGA3, GGT5, GH1, GHITM, GHRL, GIMAP7, GIPC1, GJA1, GJD2, GLB1, GLMN, GNA13, GNAT1, GNAT3, GNB3, GNG13, GNRH1, GOPC, GOSR1, GOT1, GP1BA, GPAA1, GPC4, GPHRA, GPHRB, GPR55, GPR68, GPR84, GPRASP3, GPRC5A, GPRC5B, GPSM1, GRAP2, GRB2, GREM1, GRHL2, GRIA2, GRIN1, GRIN2A, GRIN3A, GRINA, GRIP1, GRIPAP1, GRM5, GRXCR2, GSK3A, GSK3B, GSN, GSS, GSTA2, GSTM2, GSTM3, GTF2H5, GTF3A, GTSE1, GUCA1ANB-GUCA1A, GUCA2A, GUCY2C, H2AC12, H2AC14, H2AC18, H2AC19, H2AC20, H2AC8, H2AZ1, H2BC10, H2BC11, H2BC12, H2BC12L, H2BC14, H2BC18, H2BC26, H2BC3, H2BC4, H2BC5, H2BC7, H2BC9, H3-3B, H3C1, H3C11, H3C2, H3C6, H4C1, H4C12, H4C13, H4C14, H4C8, H4C9, HAAO, HADHB, HAND2, HAO1, HAPLN1, HAS1, HAS2, HAUS2, HAUS7, HAUS8, HBEGF, HDAC1, HDAC2, HDAC9, HDGFL3, HEATR5A, HECW1, HECW2, HEG1, HERPUD1, HES1, HEY1, HEYL, HFE, HHATL, HIF1A, HLA-B, HLA-DPA1, HLA-DPB1, HLA-DRB1, HLA-DRB3, HLA-DRB4, HLA-DRB5, HLA-G, HLX, HMCN1, HMGA1, HMGA2, HMOX1, HNF4A, HNRNPA1, HNRNPU, HORMAD2, HOXA13, HOXA7, HOXD10, HOXD9, HPD, HPS1, HPS4, HRAS, HRG, HRH3, HRH4, HROB, HSD11B2, HSD17B10, HSD17B4, HSF1, HSF4, HSP90AA1, HSPA1A, HSPA2, HSPA5, HSPA9, HSPB1, HTR2B, HTR3A, HYAL1, HYKK, HYOU1, IAPP, ID1, IDH1, IFI16, IFNA16, IFNA2, IFNA6, IFNAR1, IFNG, IFT172, IFT20, IGFBP2, IGFBP7, IGL, IHH, IHO1, IKBKE, IL10RA, IL11, IL12RB1, IL13, IL13RA2, IL15, IL18, IL1B, IL1RN, IL2, IL21, IL26, IL33R, IL4, IL4I1, IL6, IL6R, IL6ST, IL7, IL7R, IL9, IMPA1, IMPA2, IMPDH2, IMPG2, ING2, ING4, INHBA, INO80E, INPP5F, INPPL1, INSIG1, INSL3, INSR, INTU, IP6K2, IQGAP1, IQSEC1, IRAK4, IRF1, IRS1, IRS2, IRX3, ISL1, IST1, ITCH, ITGA2, ITGA3, ITGA4, ITGA7, ITGAM, ITGB1, ITM2B, IVNS1ABP, JAK2, JAK3, JAM3, JUND, JUP, KANK1, KANK2, KAT5, KCNB2, KCNC3, KCND2, KCNE1, KCNE4, KCNF1, KCNG3, KCNH1, KCNH5, KCNH8, KCNJ10, KCNJ12, KCNJ2, KCNK15, KCNK5, KCNK9, KCNQ1, KCNQ3, KDM3A, KDR, KIF11, KIF14, KIF17, KIF19, KIF1A, KIF1B, KIF24, KIF26B, KIF2C, KIFBP, KIT, KLF4, KLF9, KLHDC1, KLHL24, KLK3, KLK4, KLK5, KLRD1, KLRK1, KPNA6, KPNB1, KRAS, KRT1, KRT74, KRT82, KRTAP21-2, KRTAP4-1, KRTAP6-1, L3MBTL1, LACC1, LAG3, LAMA3, LAMB2, LAMC3, LARS1, LBP, LCE2A, LCE5A, LDB2, LDLRAD3, LEF1, LEMD2, LEP, LEPROT, LETM2, LGALS16, LGI1, LGI3, LGMN, LGR5, LHCGR, LIAS, LIG4, LILRB4, LIMK1, LLGL1, LMTK2, LOX, LPGAT1, LPO, LRCH1, LRIG1, LRP5, LRP8, LRRC19, LRRK2, LTBP1, LTBP3, LY6E, LY96, LYN, LYPD4, MAB21L2, MACROH2A1, MAFA, MAGED2, MANBA, MAOA, MAP2K1, MAP2K4, MAP2K6, MAP3K10, MAP3K2, MAP3K4, MAP3K7, MAP4K2, MAPK1, MAPK10, MAPK11, MAPK13, MAPK14, MAPK15, MAPK8, MAPK8IP1, MAPK8IP2, MAPK9, MAPRE1, MAPT, MAS1, MBIP, MBP, MBTPS2, MCMDC2, MCOLN3, MCTP1, MDK, MDM2, MECOM, MECP2, MED1, MED11, MED12L, MED20, MED8, MEF2C, MEN1, MEST, MET, METTL14, MEX3A, MFAP4, MGAT1, MGP, MIB1, MID2, MIGA1, MILR1, MIPEP, MITF, MLEC, MLH3, MLYCD, MMP2, MMP21, MMP23B, MMP9, MOB1A, MOS, MPC2, MPPE1, MRAP2, MRPL33, MRPL58, MRPS22, MRPS24, MSR1, MT-ATP6, MT-ATP8, MT-ND2, MT-ND6, MT1H, MT3, MTAP, MTCL1, MTHFD1, MTHFR, MTLN, MTMR12, MTMR6, MTOR, MTREX, MTTP, MUL1, MVB12B, MYB, MYC, MYD88, MYH7, MYH7B, MYL2, MYO1B, MYO1E, MYO3A, MYO7A, MYOCD, MYOD1, NAA40, NADK2, NAPB, NAPEPLD, NAT10, NBN, NCBP1, NCF4, NCKAP1L, NCOR1, NCOR2, NDP, NDST2, NDUFA1, NDUFA11, NDUFA2, NDUFA3, NDUFB10, NDUFB7, NDUFC1, NDUFC2, NDUFS7, NDUFV1, NDUFV3, NEDD4, NEDD9, NEK2, NES, NEU1, NEUROG3, NF1, NFE2, NFE2L2, NFKB2, NFKBIA, NFYC, NGF, NHEJ1, NHERF1, NIBAN2, NINJ1, NKAP, NKX3-2, NLGN2, NLRC4, NLRC5, NLRP1, NLRP3, NLRP4, NLRP5, NME2, NME8, NMNAT1, NMNAT2, NMT1, NMUR2, NOB1, NOC2L, NOCT, NOD2, NOG, NOS1, NOX5, NOXO1, NPBWR1, NPHP4, NPLOC4, NPM1, NPPA, NPR1, NPR2, NPSR1, NQO1, NR1H3, NR2F6, NR3C1, NR5A1, NRAS, NRP2, NRROS, NSUN6, NT5C3B, NT5E, NTAQ1, NTNG1, NTSR1, NUB1, NUDC, NUDT9, NUF2, NUP107, NUP133, NUP210, NUP43, NUP54, NUP62, ODAD1, ODAD3, OPHN1, OPN1MW, OPN3, OPN5, OPRL1, OR13C4, OR1Q1, OR2T12, OR4C16, OR51L1, OR5AP2, OR5D14, OR5I1, OR5K2, OR8U3, OS9, OSCAR, OSR1, OTOG, OTUB1, P2RX1, P2RX2, P2RX3, P2RX7, P4HA2, P4HA3, P4HB, PABPC1, PACRG, PAFAH1B1, PAK2, PAK3, PAK6, PALB2, PALM, PAM, PAOX, PARG, PARN, PARPBP, PARVA, PASK, PATL2, PAWR, PAX2, PAX5, PBK, PBRM1, PCDH8, PCDHGA7, PCK1, PCNA, PCNT, PCSK9, PDCD10, PDCD7, PDE11A, PDE4D, PDE6G, PDE8A, PDGFB, PDK2, PDPK1, PDS5A, PEA15, PEAK1, PELI3, PEX13, PF4, PFDN6, PFKFB1, PFKFB2, PFN1, PGP, PGRMC1, PHACTR2, PHB2, PHGDH, PHTF1, PHYH, PI16, PICALM, PICK1, PIGQ, PIH1D2, PIK3AP1, PIK3C2G, PIK3CA, PIK3CB, PIK3CG, PIK3IP1, PIK3R3, PIN1, PIP4K2A, PIP4K2B, PIP4K2C, PIP5K1C, PITX1, PIWIL2, PJVK, PKIB, PLA2G1B, PLA2G2D, PLA2G3, PLA2G4A, PLA2G4B, PLA2G4C, PLA2G4E, PLA2G5, PLA2G6, PLAT, PLB1, PLCB1, PLCD3, PLCG2, PLD3, PLEC, PLG, PLK1, PLK3, PLPP2, PLPP3, PLPP6, PLPPR4, PLTP, PLXNA2, PLXNB2, PMAIP1, PMF1, PML, PMP22, PNLIP, PNP, PNPLA4, PNPLA7, POLD4, POLQ, POLR1E, POLR2A, POLR2D, POLR2I, POLR2K, POLR2L, POLR3B, POLR3C, POM121, POM121C, POMT1, POU4F3, PPARGC1B, PPBP, PPFIA1, PPIL2, PPM1D, PPP1CB, PPP1R3C, PPP1R9B, PPP2CB, PPP2R1A, PPP2R5D, PPP4R2, PRAF2, PRCP, PRDM1, PRDM6, PRDX5, PRELID1, PRKAA2, PRKACA, PRKACB, PRKACG, PRKAG2, PRKAR1B, PRKCD, PRKCE, PRKCG, PRKCH, PRKCQ, PRKCZ, PRKG1, PRM2, PRMT2, PROM2, PROX1, PRPF8, PRRT2, PSD2, PSEN1, PSENEN, PSMA1, PSMA5, PSMA8, PSMB10, PSMB11, PSMB4, PSMB8, PSMB9, PSMC2, PSMD10, PSMD11, PSMD12, PSMD13, PSMD9, PTCH1, PTEN, PTGER3, PTGES, PTGES3, PTH, PTK2, PTK2B, PTPA, PTPDC1, PTPN11, PTPRA, PTPRC, PTPRS, PXDC1, PYHIN1, QDPR, RAB10, RAB11A, RAB15, RAB18, RAB1A, RAB1B, RAB21, RAB23, RAB27A, RAB2A, RAB30, RAB31, RAB39B, RAB3A, RAB3C, RABGEF1, RAC1, RAC2, RAD21, RAD51, RAD51B, RALBP1, RALGAPA1, RAN, RANGRF, RAP1A, RAP1GAP, RAP2B, RAP2C, RARG, RARS1, RASA3, RASGRF1, RB1, RB1CC1, RBCK1, RBFOX3, RBM22, RBMS3, RBP5, RBPJ, RCHY1, RDH11, REG3A, RELN, RESF1, REST, RFFL, RFTN2, RGN, RGS14, RGS2, RGS7, RGS7BP, RHO, RHOB, RHOC, RHOG, RHOH, RHOV, RIF1, RIPK2, RLN2, RMDN3, RMND5B, RNASE10, RNASE3, RNASEL, RND1, RNF113B, RNF13, RNF5, RNF8, RO60, ROCK1, ROCK2, ROR2, RORB, RP1, RPA3, RPF2, RPH3AL, RPL10, RPL12, RPL23A, RPL32, RPL36A, RPL39, RPL6, RPLP2, RPP40, RPS17, RPS24, RPS27, RPS27A, RPS4Y2, RPS6, RPS6KA3, RPS6KB2, RPS7, RRM1, RSPO2, RSPO4, RTF1, RUBCNL, RUNDC1, RXRA, RYR1, S100A7, S100A8, S100B, S1PR2, SAA1, SALL1, SAMHD1, SCAMP5, SCFD1, SCIMP, SCLT1, SCN5A, SCN7A, SCPEP1, SCRIB, SCRT2, SDHB, SEC24C, SEH1L, SELENOS, SEMA3B, SEPSECS, SEPTIN7, SEPTIN9, SERPIND1, SERPINF1, SERPINF2, SERPINH1, SESN2, SETD1A, SETD2, SETD3, SETD4, SETDB1, SETDB2, SF1, SFXN3, SH3BP1, SH3RF1, SH3YL1, SHANK1, SHANK2, SHB, SHC1, SHCBP1L, SHLD2, SHPRH, SHROOM1, SHROOM2, SIAH3, SIN3A, SIRT1, SIRT4, SIT1, SIX1, SIX2, SKI, SKOR2, SKP2, SLAMF1, SLC10A3, SLC10A4, SLC10A6, SLC11A1, SLC12A3, SLC15A3, SLC15A4, SLC17A7, SLC17A8, SLC1A1, SLC22A7, SLC22A8, SLC24A2, SLC24A5, SLC25A12, SLC25A18, SLC25A21, SLC25A5, SLC26A6, SLC27A4, SLC29A2, SLC2A10, SLC2A5, SLC2A8, SLC30A4, SLC30A8, SLC31A2, SLC32A1, SLC33A2, SLC34A1, SLC35B3, SLC36A1, SLC36A3, SLC39A12, SLC3A2, SLC44A2, SLC46A1, SLC47A1, SLC4A5, SLC52A1, SLC52A2, SLC6A20, SLC6A3, SLC6A4, SLC6A9, SLC7A1, SLC7A11, SLC9A1, SLC9A2, SLC9A4, SLC9A7, SLC9A9, SLC9B2, SLFN14, SLIT2, SLX4, SMAD4, SMAD6, SMAD7, SMARCA2, SMARCA4, SMARCB1, SMARCC2, SMARCD1, SMARCD3, SMPD2, SNAI2, SNCA, SND1, SNF8, SNRNP40, SNRPE, SNX10, SNX16, SNX4, SNX9, SOAT2, SOS1, SOS2, SOX10, SOX11, SOX3, SOX4, SOX9, SP1, SP2, SP7, SPAG17, SPAST, SPCS2, SPDL1, SPDYE4, SPEG, SPICE1, SPIN1, SPINK5, SPINK6, SPINT2, SPINT3, SPP1, SPPL3, SPRED1, SPRED2, SPSB2, SPTB, SPTBN5, SRC, SRD5A2, SRF, SRGAP1, SRP9, SRPRB, SRR, SRSF4, SRSF7, SSC5D, SSTR3, SSTR4, ST6GAL1, ST8SIA2, STAC2, STAC3, STAP1, STAT3, STAU2, STIM1, STK11IP, STK32A, STMP1, STOX1, STRADB, STX1B, STX7, STX8, STXBP3, STXBP4, STYX, SUCLA2, SULF1, SULT1A2, SULT1E1, SUMO1, SUPT16H, SUPT20HL2, SUPT3H, SUPT6H, SVIP, SWSAP1, SYF2, SYK, SYNPO2L, SYT10, SYT12, SYT17, SYVN1, TACR1, TACR2, TAF1, TAF12, TAF15, TAF5, TAOK1, TARBP2, TARDBP, TARS3, TAS2R4, TBC1D10B, TBC1D20, TBC1D7, TBK1, TBL2, TBX15, TBX2, TBXT, TCTA, TCTN1, TEAD2, TEK, TEKT1, TENT4B, TENT5A, TERT, TET1, TEX14, TF, TFAP2B, TFCP2L1, TFPT, TGFA, TGFB1, TGFB2, TGFB3, TGFBR1, TGS1, TH, THAP7, THBD, THEM4, THNSL2, THRA, THSD1, THSD7B, TICAM1, TIFA, TIMM17A, TIMP3, TLE5, TLR1, TLR3, TLR4, TMED2, TMEFF2, TMEM131L, TMEM132E, TMEM150C, TMEM38B, TMPRSS11B, TMSB4X, TMTC3, TMTC4, TNC, TNF, TNFAIP3, TNFRSF11A, TNFRSF1B, TNFRSF21, TNFSF11, TNFSF4, TNKS2, TNNT2, TNXB, TOE1, TOMM20, TOMM70, TOR1A, TOR1AIP1, TOX3, TP53, TP63, TPCN2, TPPP, TPX2, TRADD, TRAF6, TRAFD1, TRAPPC1, TRAT1, TREM1, TREM2, TREML1, TREX1, TRIM3, TRIM31, TRIM63, TRIML2, TRIOBP, TRIP13, TRMU, TRPM1, TRPM6, TRPS1, TRPV1, TRRAP, TSC1, TSC2, TSHR, TSLIG1, TSLP, TTBK2, TTC39B, TTC8, TTK, TTL, TTLL1, TTR, TUBA1A, TUBA3D, TUBA3E, TUBA4B, TUBB2A, TUBB3, TUBB6, TUBGCP5, TULP1, TUT1, TUT7, TWF2, TXNDC5, TXNRD2, TYROBP, UACA, UBE2E1, UBE2S, UBL5, UBXN2A, UBXN6, UCN, UGGT1, UGT1A3, UGT1A4, UGT1A6, UHRF2, ULBP1, UNC13A, UPF1, UQCC2, UQCRB, USP18, USP19, USP27X, USP44, USP7, VASH1, VASN, VAV2, VCAN, VEGFA, VIL1, VIP, VPS16, VPS28, VPS37A, VPS4B, VSTM2L, VTN, WAC, WASHC2A, WDPCP, WDR19, WDR5, WDR83OS, WEE2, WHRN, WIPF1, WNK1, WNK2, WNK3, WNT1, WNT10B, WNT2, WNT2B, WNT3, WNT4, WNT5A, WNT6, WNT7B, WRAP53, WWTR1, XCL1, XCL2, XPC, YARS2, YTHDC1, YTHDF2, YWHAB, YWHAE, YY1, ZBTB16, ZBTB6, ZBTB7A, ZBTB7B, ZC3H12A, ZDHHC1, ZDHHC17, ZDHHC24, ZFHX3, ZFP36L1, ZFPM1, ZFY, ZGRF1, ZIC1, ZNF268, ZNF273, ZNF277, ZNF366, ZNF451, ZNF501, ZNFX1, ZP3, ZRANB1, ZRANB3, ZYX

Column: mmc5.xlsx-h_all_v2022_1_Hs_symbols-Unnamed_93
Genes (1915): AAK1, ABAT, ABCA2, ABCA3, ABCB11, ABCB7, ABCC6, ABCD4, ABHD12, ABHD16B, ABHD17C, ABITRAM, ABL1, ABL2, ABRAXAS2, ACAT1, ACD, ACE, ACE2, ACKR2, ACSL1, ACSM2B, ACTB, ACTN1, ACTN3, ACTN4, ACTR10, ACTR2, ACTR8, ACVR1B, ADAM12, ADAM19, ADAMTS15, ADAMTS7, ADCK5, ADCY2, ADGRD2, ADGRL1, ADGRV1, ADH1A, ADH7, ADI1, ADIPOQ, ADM, ADORA2A, ADRA1B, AGAP1, AGBL4, AGMAT, AGO2, AGRP, AGT, AGTR2, AHDC1, AICDA, AIF1, AIFM1, AIM2, AKAP5, AKAP6, AKR7A2, AKT1, AKT2, ALB, ALDH2, ALDH3B1, ALDH7A1, ALDOA, ALK, ALPI, ALPK2, ALPL, ALS2CL, AMACR, AMIGO1, AMOTL1, AMOTL2, ANAPC15, ANAPC2, ANG, ANKRD1, ANKRD27, ANKRD9, ANO3, ANO6, ANXA1, ANXA6, AOC1, AP2A1, AP2A2, AP2M1, APBA1, APBB2, APC, APEX2, APH1A, APOA1, APOA5, APOBEC3G, APOBR, APOE, APP, APRT, AQP2, AQP4, AQP5, AR, ARC, ARF6, ARFGEF1, ARFIP1, ARG1, ARHGAP1, ARHGAP17, ARHGAP4, ARHGDIB, ARHGEF5, ARL2, ARL8A, ARL8B, ARNT, ARSG, ART4, AS3MT, ASAH2B, ASAP1, ASB4, ASCC2, ASCC3, ASH1L, ASIC1, ASPM, ASPNAT, ASXL1, ATAD2B, ATAD5, ATG12, ATG5, ATIC, ATP11A, ATP1A2, ATP1A3, ATP1B1, ATP2A1, ATP2A2, ATP2B4, ATP5F1D, ATP5MF, ATP6V0A1, ATP6V0C, ATP6V1C1, ATP6V1E1, ATP6V1F, ATP6V1G3, ATP8A2, ATP8B1, ATPSCKMT, ATRN, ATXN1, ATXN2L, ATXN7, AVP, AVPR1A, B3GNT2, B4GALT4, B4GALT5, BABAM1, BACE1, BAD, BAG5, BAIAP3, BAK1, BATF2, BAX, BBC3, BBS1, BCKDHA, BCL6B, BCL9L, BCO2, BCS1L, BDH2, BDKRB2, BHLHA15, BIRC3, BLM, BLOC1S6, BMP2, BMP4, BMP5, BMP7, BMP8A, BMPR1A, BMPR2, BOK, BPY2B, BRAF, BRCA1, BRCA2, BRCC3, BRD7, BRF1, BRK1, BTC, BTK, BUB1B, C1RL, C4B_2, C8A, C9orf72, CABP5, CABYR, CACNA1D, CACNG7, CALCA, CALM1, CALM3, CALR, CAMK2B, CAPZA2, CARD11, CARD9, CARHSP1, CARMIL2, CASP2, CASP3, CASQ2, CATSPER1, CATSPERD, CATSPERZ, CBFA2T3, CBLC, CBS, CC2D2A, CCDC63, CCDC88A, CCL1, CCL17, CCL18, CCL19, CCL20, CCL28, CCL3, CCL5, CCN2, CCN4, CCNA1, CCNA2, CCNE1, CCNK, CCNT2, CCR1, CD226, CD34, CD36, CD38, CD4, CD44, CD46, CD59, CD70, CD81, CD84, CD8B, CDC25B, CDC25C, CDC37L1, CDC42, CDC42EP1, CDC42SE2, CDC50B, CDCA2, CDH19, CDK2, CDK4, CDKN1A, CDKN1B, CEACAM1, CEACAM16, CEBPE, CEBPG, CELF6, CENPM, CEP43, CER1, CFAP141, CFAP221, CFD, CFHR1, CFL2, CFTR, CGA, CGREF1, CHEK2, CHMP1A, CHMP3, CHMP4B, CHMP6, CHN1, CHORDC1, CHP1, CHP2, CHRM2, CHRNA10, CHRNA3, CHRNA4, CHRNA7, CHST2, CHST3, CHSY3, CHUK, CIRBP, CISD1, CKAP2L, CLASP1, CLCF1, CLCN6, CLDN23, CLDN7, CLEC3B, CLEC9A, CLN3, CLN5, CLN8, CLPTM1L, CLRN2, CLU, CLVS2, CMA1, CMPK2, CNOT3, CNOT6, CNOT7, CNOT8, CNPY3, CNR1, CNR2, CNTN4, CNTROB, COA8, COG7, COL13A1, COL1A2, COL28A1, COL3A1, COL4A1, COL4A5, COL5A2, COL6A3, COLEC11, COLEC12, COQ8A, CORIN, COX6A1, COX6B1, COX6C, COX7C, COXFA4, CP, CPAP, CPHXL2, CPLX1, CPNE3, CPT1C, CRABP1, CRACD, CRAT, CREBBP, CRH, CRK, CRKL, CRMP1, CRNKL1, CRP, CRY1, CRYBA4, CRYZL2P-SEC16B, CSF1, CSF1R, CSK, CSNK1D, CSPG5, CSTF1, CTDSP1, CTF1, CTNNA2, CTNND1, CTR9, CTSS, CTTNBP2NL, CUL3, CUX1, CX3CL1, CXCL1, CXCL12, CXCR1, CXCR2, CYBB, CYCS, CYFIP1, CYP11A1, CYP1B1, CYP21A2, CYP2C8, CYP2W1, CYP3A7, CYP4F3, CYP7A1, CYREN, DAB1, DAG1, DAPK1, DAPK3, DAPP1, DAZ4, DBF4, DBH, DCAF10, DCBLD2, DCHS1, DCLK2, DCST1, DCSTAMP, DCX, DDB1, DDC, DDHD2, DDIT3, DDR1, DDX10, DDX11, DDX23, DDX5, DEFA1, DEFB114, DEFB124, DEFB130A, DENND1B, DENND3, DENND5A, DFFB, DGAT2, DGKB, DGKQ, DHCR24, DHX34, DHX8, DHX9, DIAPH3, DIRAS1, DISC1, DKK1, DLG5, DLK1, DLL1, DLL3, DLL4, DLX1, DMC1, DNA2, DNAAF4, DNAI3, DNASE1L3, DNLZ, DNM2, DNMT1, DNMT3A, DOCK5, DOT1L, DPM1, DRAXIN, DRC5, DRD1, DRD2, DSCAM, DTNBP1, DTYMK, DUOX1, DUSP12, DUSP2, DUSP22, DUSP6, DUSP7, DYNC2I1, DYRK3, DZIP1, E2F4, EARS2, EBI3, ECE1, ECT2, ECT2L, EDEM2, EDN1, EDN2, EDN3, EDNRA, EED, EEF1G, EEF2K, EFNA2, EFNA5, EGF, EGFR, EGLN1, EGLN3, EGR1, EHD1, EHHADH, EHMT2, EIF2AK1, EIF2AK4, EIF2B2, EIF3F, EIF4A2, EIF4EBP1, EIF4H, EIF6, ELANE, ELAVL4, ELOC, ELOVL4, EMC2, EMILIN1, EMX1, ENKD1, ENPEP, ENPP1, ENPP7, ENTPD3, EP300, EP400, EPAS1, EPGN, EPHA2, EPHB2, EPHB3, EPO, EPS8L3, ERBB4, ERCC2, ERCC4, EREG, ERGIC1, ERN1, ERN2, ERO1A, ERP29, ETNK2, ETV2, ETV6, EXD2, EXOC2, EXOSC3, EXOSC9, EXPH5, EXT1, EXTL1, EZR, F11R, F2RL1, F7, FABP1, FABP5, FADS3, FAF1, FAM111A, FAM3D, FANCM, FARSA, FBLN1, FBXL20, FBXO17, FBXO31, FBXO9, FCER1G, FCGR3A, FCGRT, FCHSD2, FCRL1, FCRL3, FEN1, FER, FERMT1, FERMT2, FES, FEZ1, FFAR3, FGB, FGD2, FGF12, FGF2, FGF8, FGF9, FGFR1, FGFR3, FGFR4, FGG, FGR, FIBIN, FKBP1A, FKBP1B, FKBP4, FKTN, FLCN, FLT1, FLT3, FMN1, FMNL2, FMR1, FN1, FOS, FOXA2, FOXO1, FOXP3, FPR2, FRMD7, FRS3, FUS, FUT6, FXN, FZD10, FZD3, FZD7, FZD9, FZR1, GAA, GAB1, GABARAP, GABARAPL2, GABRA2, GABRB1, GABRB3, GABRR2, GADD45A, GADL1, GALNT2, GALNT8, GAP43, GAS2, GATA3, GATA4, GBF1, GBP1, GBP2, GBP4, GBP5, GCG, GCK, GCNT1, GDF2, GDI1, GDNF, GDPD3, GHRH, GHRL, GLG1, GLI1, GLI2, GLI3, GLMP, GLP1R, GNA13, GNA14, GNAT3, GNG13, GNG7, GOLGA6C, GOLPH3, GOPC, GOT2, GP1BA, GPAM, GPC4, GPD1, GPER1, GPLD1, GPR143, GPR161, GPR176, GPR183, GPR27, GPR37, GPR37L1, GRB2, GREB1L, GRIA2, GRIA3, GRIN2B, GRIN3B, GRK1, GRM1, GRM5, GRP, GRPEL2, GSK3A, GSK3B, GSTM2, GSTM4, GSTP1, GSX1, GUCA2B, GZMB, H1-0, H2AC12, H2AC13, H2AC14, H2AC19, H2AC25, H2AJ, H2AX, H2BC1, H2BC10, H2BC12, H2BC14, H2BC21, H2BC3, H2BC5, H2BC6, H2BC8, H2BC9, H3C1, H3C11, H3C3, H3C4, H4C1, H4C12, H4C13, H4C3, H4C4, H4C5, HACD1, HACD3, HADH, HADHA, HAND2, HAS2, HAUS1, HAUS5, HAUS8, HAVCR2, HCN3, HDAC2, HDAC3, HDAC4, HDAC5, HDAC9, HEBP2, HELLS, HEXIM1, HEY1, HEY2, HFM1, HGF, HIBCH, HIF1A, HINT1, HK2, HLA-DOA, HLA-DPB1, HLA-DRB1, HLA-DRB4, HLA-DRB5, HLA-E, HLA-F, HLA-G, HLTF, HMBOX1, HMCN1, HMGB1, HMOX1, HNRNPAB, HNRNPH2, HOPX, HOXB4, HOXD10, HOXD13, HPX, HRH1, HSD11B2, HSD17B1, HSD17B12, HSP90AA1, HSP90AB1, HSPA1B, HSPA5, HTR2B, HTR2C, HTR3C, HTR4, HTR7, HUS1, HYAL1, HYAL2, HYOU1, ICAM1, ID2, IDH1, IDO2, IFI16, IFI30, IFIT5, IFNA8, IFNAR2, IFNB1, IFT140, IFT172, IFT25, IFT52, IFT80, IGF1, IGF1R, IGLL1, IHH, IKBKB, IL10, IL12A, IL16, IL18, IL1A, IL1B, IL1R2, IL1RAP, IL2, IL23A, IL26, IL33, IL36B, IL4, IL4R, IL6R, IL6ST, ILF2, IMPA2, IMPDH1, ING2, ING3, INHA, INHBB, INO80C, INPP1, INPP5D, INPP5F, INPP5K, INS, INSIG1, INSM1, INSYN1, INTS1, IPPK, IRAK3, IRF5, IRX1, ISL1, ITGA1, ITGA2, ITGA3, ITGA9, ITGAM, ITGAV, ITGB1, ITGB3, ITM2A, ITPKA, ITPR1, ITSN1, JADE1, JAG1, JKAMP, JMJD1C, JPH4, JUN, JUND, JUP, KANK2, KANK4, KCNB1, KCNC4, KCND3, KCNG1, KCNH2, KCNH8, KCNJ10, KCNJ11, KCNK1, KCNK17, KCNK3, KCNK9, KCNN2, KCNQ2, KCNS1, KCTD13, KDELR2, KDELR3, KDM5C, KDR, KEAP1, KHDRBS1, KIAA1549, KIF13A, KIF13B, KIF15, KIF16B, KIF19, KIF1C, KIF2A, KIF3A, KIF4A, KIF5C, KIFC1, KIT, KITLG, KLF4, KLHL10, KLHL21, KLRK1, KMT2A, KMT2B, KMT2D, KRAS, KRT13, KRT18, KRT2, KRT222, KRT40, KRT76, KRT83, KRTAP22-1, KRTAP4-5, KYAT1, LAG3, LAMP1, LAMTOR2, LARP4, LATS2, LBX1, LCE1E, LCE2C, LCK, LCMT1, LDB1, LDLR, LDLRAP1, LEFTY1, LEO1, LEP, LGALS2, LGALS3, LGALS9B, LGI4, LGMN, LIF, LILRB3, LILRB4, LIM2, LIMA1, LIMS1, LIN7B, LIPH, LIX1, LMBRD1, LMOD3, LONP2, LPAR1, LPIN1, LPL, LRBA, LRFN1, LRG1, LRP1, LRP2, LRP5, LRPPRC, LRRC15, LRRC38, LRRC55, LRRK2, LTA, LTBP3, LTF, LTV1, LYPLA2, M1AP, MACROH2A2, MAD1L1, MAD2L1BP, MAFF, MAGEA2, MAGEC3, MALT1, MAN2B1, MAP2K1, MAP2K2, MAP2K3, MAP2K4, MAP2K5, MAP3K10, MAP3K11, MAP3K5, MAP3K7, MAPK1, MAPK11, MAPK3, MAPK7, MAPK8, MAPK8IP2, MAPK9, MAPKAP1, MAPKAPK5, MAPRE1, MARK2, MAST1, MBLAC1, MC5R, MCAT, MCC, MCHR1, MCM10, MDK, MDM4, ME3, MED1, MED24, MED25, MEF2C, MEF2D, MEIOB, METTL16, METTL2B, MIEF1, MINDY1, MIS12, MISP, MKKS, MKRN2, MKS1, MLST8, MMACHC, MMP10, MMP13, MMP14, MMP2, MMP3, MMRN1, MNDA, MOB3C, MOV10, MPC1, MPIG6B, MPP2, MPRIP, MRE11, MRGBP, MRPL14, MRPL23, MRPL58, MRPS15, MRPS22, MRPS6, MSH6, MST1, MSTN, MSX1, MT-CO1, MT-ND1, MT-ND5, MT-ND6, MT1M, MTCH2, MTCL2, MTF2, MTLN, MTMR7, MTOR, MTTP, MTURN, MTX1, MTX2, MVB12A, MYBBP1A, MYC, MYD88, MYH9, MYL9, MYO18A, MYO1F, MYO5A, MYO9B, MYOCD, MYOD1, MYOF, MYOG, NADSYN1, NAE1, NAP1L2, NAP1L5, NAT10, NAV2, NCAN, NCK1, NCK2, NCKAP1L, NCKAP5, NCKIPSD, NCR3, NDE1, NDST1, NDUFA2, NDUFA3, NDUFA9, NDUFB8, NDUFC1, NDUFC2, NDUFS4, NECTIN1, NEDD1, NEDD4, NEIL3, NEU2, NEUROD1, NF1, NF2, NFAM1, NFATC2, NFE2L2, NGF, NHERF1, NIM1K, NIPBL, NISCH, NKD2, NKX2-1, NKX2-5, NKX3-1, NKX6-3, NLRP3, NLRX1, NME5, NNMT, NOD1, NOD2, NOLC1, NOS3, NOX1, NOXA1, NPAT, NPBWR2, NPC1, NPHP3, NPIPA1, NPM1, NPPB, NPR3, NPRL3, NPSR1, NPTN, NQO2, NR2E1, NR4A3, NRG1, NSL1, NTRK2, NUCKS1, NUDT19, NUMA1, NUP133, NUP160, NUP42, NUP54, NUPR2, NUS1, NYNRIN, OAS1, OAZ1, OC90, OGT, OLR1, OPN1SW, OPRM1, OR13F1, OR14C36, OR1E2, OR2A12, OR4C11, OR4M2B, OR51A7, OR51E2, OR5H14, OR5L1, OR5M3, OR7D2, OR8J1, OR8U1, OSBP, OSMR, OSR1, OSTN, OTUB2, OVOL2, OXT, P2RX2, P2RX4, P2RX7, P4HA1, PABIR1, PACSIN2, PADI2, PAEP, PAF1, PAFAH1B1, PAK1, PAK6, PANK2, PAPOLA, PAPOLG, PAPPA, PAQR7, PAQR8, PARK7, PARL, PARP11, PAX6, PBK, PBX3, PBXIP1, PCBP4, PCDHGA6, PCID2, PCK1, PCK2, PCSK1, PCSK1N, PCTP, PDCD7, PDE10A, PDE3B, PDE6G, PDE6H, PDE8A, PDE9A, PDGFA, PDGFB, PDGFD, PDGFRA, PDIA3, PDK4, PDPK1, PDXDC1, PEA15, PEF1, PFKFB2, PFN2, PGAM1, PGAP1, PGLYRP3, PGPEP1, PGR, PHF20L1, PID1, PIGG, PIGW, PIK3AP1, PIK3C3, PIK3CA, PIK3CG, PIK3IP1, PIK3R1, PIN1, PINK1, PITPNA, PITPNM1, PITX2, PKD2, PKIA, PLA2G2F, PLA2G4E, PLA2G6, PLAC8, PLAGL2, PLCB1, PLCD1, PLCD3, PLEC, PLK2, PLK3, PLOD3, PLPP3, PLS1, PLXNA1, PLXND1, PM20D2, PMAIP1, PML, PNLIP, PNLIPRP1, PNPLA8, PNRC1, POLB, POLG2, POLK, POLR2G, POLR3A, POLRMT, POTEE, POU3F3, PPIL2, PPP1R10, PPP1R11, PPP1R14A, PPP1R15B, PPP1R3B, PPP1R9B, PPP2CB, PPP2R5A, PPP3CA, PPP4C, PPP6R2, PPWD1, PRAF2, PRDM15, PRDM9, PRDX2, PRDX3, PREB, PRICKLE1, PRICKLE2, PRKAA1, PRKACA, PRKACB, PRKACG, PRKAG1, PRKAG2, PRKAG3, PRKAR1A, PRKCA, PRKCI, PRKCZ, PRKD1, PRKDC, PRKG1, PRKN, PRMT1, PRMT7, PRODH, PRPF19, PRRC1, PSMB10, PSMB3, PSMB7, PSMB8, PSMB9, PSMC2, PSMC3, PSMD13, PSMD6, PSMD7, PSME1, PSME3, PTAFR, PTGS1, PTGS2, PTK2, PTK7, PTN, PTPN2, PTPN22, PTPRE, PTPRG, PTPRO, PTPRQ, PTTG1, PTX3, PUS1, PUS7, PYGL, PYGO1, QRFP, RAB10, RAB11FIP5, RAB20, RAB33B, RAB35, RAB3D, RAB3GAP1, RAB5A, RAB6A, RAB7A, RABGAP1, RAC2, RAC3, RAD1, RAD54B, RAD9B, RADX, RAF1, RALBP1, RAP1B, RAP1GAP, RAP1GAP2, RAP2C, RAPGEF1, RAPGEF2, RARS2, RASEF, RASGRP1, RASL10B, RBBP8, RBFOX2, RBM8A, RBP1, RBP4, RBSN, RC3H1, RDH12, RELA, REN, RET, RETREG1, REXO2, RFPL3, RFX3, RFX6, RGMA, RGS4, RHOA, RHOBTB2, RHPN2, RIC8B, RIMS4, RIPK2, RMDN1, RMI2, RNASE4, RNASEL, RNASET2, RNF135, RNF144A, RNF144B, RNF146, RNF149, RNF152, RNF31, RNF8, ROPN1B, ROR2, RP1, RP1L1, RPGRIP1L, RPL10L, RPL15, RPL32, RPL34, RPL35A, RPL38, RPL7, RPN2, RPS18, RPS19, RPS27, RPS27A, RPS4X, RPS4Y1, RRAD, RRAS, RRAS2, RRM2, RSKR, RSPH4A, RTL10, RUVBL1, RWDD1, RXRB, RXRG, RYR1, RYR2, S100A4, S100A9, SAA2, SACM1L, SAR1B, SARM1, SCAMP5, SCFD1, SCG3, SCN10A, SCN3B, SCT, SDC2, SDC4, SDCBP, SDCCAG8, SDF4, SDHC, SDK1, SEC11A, SEC13, SEC14L2, SEC24C, SEC61A2, SEL1L, SELP, SEM1, SEMA3B, SEMA3G, SEMA4C, SEMA5A, SEMA5B, SEMA6A, SEMA6D, SEPTIN1, SEPTIN12, SEPTIN6, SERPINB3, SERPINB7, SETD1A, SETD2, SETDB1, SETDB2, SF3A1, SH3KBP1, SH3RF1, SHC1, SHISA6, SHLD1, SHOC2, SHPK, SHROOM2, SIDT2, SIK2, SIMC1, SIN3A, SINHCAF, SIPA1L1, SIRT1, SIRT2, SIRT6, SKI, SKIC2, SKIC8, SKIL, SLAIN2, SLAMF1, SLC10A5, SLC12A4, SLC12A9, SLC15A3, SLC16A8, SLC16A9, SLC1A1, SLC1A2, SLC22A12, SLC22A3, SLC24A4, SLC25A14, SLC25A30, SLC25A4, SLC26A1, SLC27A1, SLC27A3, SLC27A4, SLC29A2, SLC29A3, SLC31A1, SLC32A1, SLC35G1, SLC37A4, SLC38A11, SLC39A1, SLC39A6, SLC39A7, SLC41A3, SLC44A4, SLC4A4, SLC4A7, SLC4A9, SLC67A1, SLC6A1, SLC6A11, SLC6A14, SLC6A17, SLC6A20, SLC7A10, SLC7A5, SLC7A8, SLC8A1, SLC8A2, SLC9A3, SLC9B2, SLF1, SLF2, SLIT2, SLITRK1, SLITRK4, SLITRK6, SLN, SMAD7, SMARCA4, SMARCC1, SMARCD1, SMARCD2, SMARCE1, SMC3, SMG1, SMG9, SMO, SMPD3, SNAP23, SNAP29, SNRPF, SNX19, SNX27, SNX3, SNX33, SOAT2, SOCS3, SOCS4, SOD1, SOFU1, SORBS2, SORCS1, SOS1, SOS2, SOST, SOSTDC1, SOX11, SOX18, SOX4, SOX9, SP1, SP7, SPACA3, SPART, SPATA22, SPATA25, SPATA4, SPC24, SPEF1, SPEM1, SPHK1, SPHK2, SPI1, SPICE1, SPIN1, SPP1, SPTAN1, SPTBN1, SPTBN4, SPTBN5, SPTLC3, SQSTM1, SRC, SRD5A1, SREBF1, SRF, SRI, SRPRA, SRSF3, SRSF4, SRSF9, SS18L1, SSH2, SSR4, SSRP1, SSTR4, ST3GAL1, ST6GALNAC3, ST6GALNAC5, ST8SIA2, STAC3, STAG1, STAMBP, STAMBPL1, STAT3, STAT5B, STAU2, STIL, STING1, STK11, STK35, STK39, STK40, STON1, STOX1, STPG4, STRADB, STRAP, STX1B, STX6, SUCLA2, SUCNR1, SUFU, SULT1A1, SULT1A3, SULT1A4, SUN2, SUPT7L, SURF1, SUV39H1, SYK, SYNPO, SYPL2, SYT17, SYT7, TACR1, TAF11L2, TAF12, TAF13, TAF5, TAF6, TAF7, TAF9, TAF9B, TAP2, TAS2R5, TBCE, TBX1, TBX2, TBX3, TBX5, TBXT, TCAF1, TCF7L2, TCTN1, TDRKH, TERF2, TET1, TFAP4, TFE3, TGFA, TGFB2, TGFB3, TGFBR2, TGIF2, TH, THBS1, THRAP3, THRB, TIAM1, TICAM2, TIMD4, TIMM29, TIMP4, TIPARP, TJP1, TLK2, TLR2, TLR4, TLR7, TLR9, TMED3, TMED6, TMED9, TMEM106B, TMEM208, TMOD3, TMPRSS6, TMPRSS9, TMSB4Y, TNF, TNFAIP8, TNFRSF10B, TNFRSF12A, TNFRSF14, TNFRSF1B, TNFSF14, TNFSF4, TNIK, TNK1, TNN, TNNT3, TNRC6B, TOGARAM1, TOLLIP, TOM1L1, TOMM20L, TOMM70, TP53, TP73, TPH1, TPPP, TPR, TPRN, TRADD, TRAF2, TRAF3IP2, TRAF4, TRAF6, TRAPPC6B, TRDN, TREM2, TREX1, TRIB3, TRIM21, TRIM32, TRIM34, TRIM40, TRIM51G, TRIM6, TRIM62, TRIOBP, TRIT1, TRMT10A, TRMT11, TRNT1, TRPV1, TRUB1, TSPAN15, TSPAN9, TSPEAR, TSPO, TTC36, TTLL11, TTLL12, TUBA1C, TUBA3C, TUBB8, TUBB8B, TUBG1, TUBGCP2, TUT1, TXNDC17, TXNIP, TXNRD1, UBA5, UBA52, UBB, UBC, UBE2B, UBE2K, UBE3A, UBIAD1, UBXN1, UCMA, UCN, UCP1, UCP3, UGCG, UGT1A1, UGT1A7, UNC119, UPF2, UPP2, UQCRC1, UQCRQ, USP17L24, USP5, USP7, USP9X, VAV1, VAV3, VAX2, VDAC2, VEGFA, VEGFD, VIL1, VPS13C, VPS26A, VSTM2L, VSX2, VTN, VWC2, WAS, WDPCP, WDR48, WDR5, WFDC12, WIPI2, WNK1, WNK2, WNT1, WNT10B, WNT11, WNT3, WNT3A, WNT5A, WNT7A, WRAP73, WT1, WWC2, XCL1, XCL2, XIAP, XPOT, XRCC4, XRN2, XYLT1, YBX3, YES1, YME1L1, YWHAE, YWHAQ, ZAP70, ZBTB7B, ZC3H12A, ZC3H12D, ZC3H8, ZCCHC4, ZDHHC15, ZDHHC19, ZDHHC23, ZDHHC8, ZFAT, ZFP36, ZFP36L1, ZFPM1, ZIC1, ZIC3, ZMAT2, ZNF266, ZNF365, ZNF460, ZNF683, ZP3, ZPR1, ZYG11B
